Paper: PMC11464538
Source: Rummagene, which extracts columns of genes from supplementary tables. Genes are given as human symbols even where the study used another organism, and not in the table's order.

Column: 423_2024_Article_3488.nxml-Table_1-Patient
Genes (14): TNXB TBC1D9 SLC27A6 PPM1D ACTN1 DGCR2 TULP3 AGBL1 GFRAL GRK5 TET2 MYO9B PLD3 JCAD

Column: 423_2024_Article_3488.nxml-Table_1-Symbol
Genes (9): FGGY SGCD SH3TC1 FCGBP COL6A5 SMAD3 ELK3 SCNN1D USP45

Column: 423_2024_3488_MOESM1_ESM.docx-0-Gene-Symbol
Genes (23): TULP3 ELK3 TNXB PLD3 SCNN1D USP45 SGCD JCAD GRK5 SH3TC1 SMAD3 GFRAL AGBL1 FGGY ACTN1 SLC27A6 FCGBP DGCR2 TET2 COL6A5 PPM1D TBC1D9 MYO9B

Column: 423_2024_3488_MOESM2_ESM.xlsx-Supplemental_Table_2-Symbol
Genes (1922): FAT3 DRC11 ZNF792 DAAM1 WNT4 CFAP74 OLFML2A MUC6 OR10AD1 ABCA6 INTS1 NOX4 ZC3H7B DKK1 LRP10 DDX55 COL5A3 DCAF11 PCNX3 MUC16 ZSWIM2 FCRLB GID4 PCDH17 INTS6L LHCGR NXF3 ENTR1 GRSF1 OR10G4 TTC31 DGCR6 MCTP1 GPR146 POLK SERPINA10 NAA16 ATP10A CPAMD8 SLC2A7 PLAC1 BEST3 KRTAP4-8 GAPVD1 KRTAP4-4 NDUFA11 PHF14 RRS1 FARP2 CNPY1 TSSK4 TRAPPC8 ACP2 PPFIA4 TMEM266 SEMG2 FAM13A MYO5A PLA2G4E C10orf71 PDE1C C1orf116 TBXA2R CDAN1 DOCK2 CCDC184 C19orf84 TAB3 CLEC16A TFCP2L1 PARP14 GOLGA8K SCNN1D CNOT1 JHY LAMA2 TMEM252 CCDC180 GCA SPANXC PGRMC1 USP54 SELP GPRIN2 CACNA1I HSPG2 MUC3A CHID1 ATOSA PIK3C2B RMDN2 CMYA5 IRX1 ADCK5 DSPP PPEF2 FGD2 ZNF367 MXD4 IGFN1 KCNJ18 GRIK2 PRUNE2 CNTRL NBPF14 GPN2 ASIC4 ARHGEF2 PALD1 ARHGEF26 SIX4 PDHX ANKRD36B XTBD1 AMPD2 ZNF280A PCDHGA12 ZNF548 TMDD1 GRK5 HELZ CYTH3 ZNF626 ASCL2 PIGZ SCRN1 FANCL ELMO3 CNR2 SLC6A17 H2BC12L MTUS1 C8orf34 PRAMEF15 VWA5B1 KIF16B SETX RGL4 HLA-DOB ZNF343 ZBTB22 FRMPD1 TENM2 ZIK1 CTSA HLA-DQA1 EP400 SUPT16H TMEM181 CCDC186 KCP PPM1F DAD1 CSPP1 RFPL1 TINAGL1 ENDOV SLC2A4RG SLC22A1 OR2T3 SOHLH1 POU3F1 KRTAP5-2 GOLGA6L6 AOC1 UVRAG LAMA1 NAA35 TCFL5 SAC3D1 TNRC6B PCLO OR1J4 EVX1 HHATL UBE3C YDJC AUP1 MYO10 CPXM1 NUBP1 ABCC11 C18orf54 PRDM1 PLEKHM1 BLTP2 PCNX4 ZNF479 ZNF804A TMEM273 DHX8 SRRM3 MMP25 KCNK15 MT4 MYO5B INTU OCLN FBRSL1 CBLN3 CYP2C19 ATP6V0E1 PNLIPRP3 BTN2A1 TIMM29 PRDX5 ZFYVE19 NOTCH4 MOXD1 PLCH2 PPM1D EFCAB5 ZDHHC2 TSPYL4 GTF2B PSG3 MS4A14 ZNF575 CCDC66 CYP39A1 ARMCX4 SESN3 CACTIN HS3ST6 EVPL ELAPOR2 NIPA2 ZBED3 KNL1 GRIPAP1 ZNF599 PLB1 LDLR LCOR CENPV NIN DDX51 PLCB3 RBM12B SDK2 ZDHHC19 DBN1 EXD3 DYTN TMC8 HLA-DQA2 MICA MED12L NRIP3 SLF2 TMEM184B PRAMEF10 TAS2R10 FOXRED2 PIH1D1 RNF212 SULT1A2 STAB1 MOV10L1 ASMTL MAP3K19 LMTK3 FMNL1 TEKTIP1 ATN1 OCSTAMP TBATA KRT40 GBP4 HSDL2 APOBEC3H RBMXL1 FOXD3 C4orf54 MAPK15 NBPF8 MAML3 TET2 PON1 ECI1 ZNF436 SLC35G6 ESPNL PSMF1 ZNF598 DNHD1 ZNF516 ADAM11 FAM184B KIF4B ZNF607 C4orf50 AQP6 CRYBG1 ABCA9 OR2L8 GHITM ABTB1 DLG2 SPATA4 NECTIN1 CSPG4 POLR1B PIF1 SYNPO PABPC1L PCARE BRICD5 OR1S2 IFNA16 BSPH1 SCART1 CEP131 TTLL4 FRG2C LRRC19 IRF7 TNPO1 ULK4 OGFOD1 TBC1D32 OR10H5 CCDC82 CHPT1 SPATA31A1 ADAMTS5 CNKSR3 ENTHD1 HLA-DPA1 TMEM131L ANKRD30A LILRB3 DHRS4 CACNA1S GPR156 OR7E24 HIP1 TRIM41 IQGAP1 MAGI2 LRRD1 FAAP100 HOXA9 TRIM32 LIMK1 TBX4 MROH6 FBXL13 TOGARAM2 CAMLG PRB3 SAMD15 CDH5 NOXA1 ETV5 UGT2B4 TMEM14C STK10 ACSF3 KIAA0232 OR8U1 PRB4 OPN4 ISG20L2 MINDY2 CYP4F11 SYCP1 NYAP2 CCDC136 UTS2 POLR2E EXOSC4 CNOT12 WDR89 PEG3 CD200R1 WASHC2A STX10 KRT18 TRIP10 TEX44 TRPM4 C19orf47 ZNF729 CYP4A11 PLEKHH1 RNFT1 VPS72 TEX264 NT5C1B GML CD52 METTL23 FPR3 MSRB1 KRT5 MALRD1 PDE4DIP CYB5D2 DEF8 MSMB SLC22A31 SPATA31F3 ZNF17 FBL YTHDC2 GABPB2 CD6 HOXA11 ZNF443 ERICH3 KRT37 TTC6 UQCC6 ASAP3 ARHGAP45 SF3B2 SLC12A4 KIR2DL4 MEGF6 IFI27 MEGF9 KLHL26 MAGEB16 PRRC2B AMMECR1L CSMD3 MCCC2 CD300LF OR2T35 KDELR3 KLHL38 KRT32 MYCL UGT2B28 DELE1 PRSS41 OR2T33 WDFY2 ERVFRD-1 ZNF492 DCAF4L2 SPATA7 NPY1R SDR42E1 PLEKHG4 POLR1G MYO15B STAG3 PYHIN1 HPS1 VGLL3 TIGD7 TRIM66 SGCD NDUFC2 SORL1 AKAP11 GATB ZAN CHRNA9 BRWD1 ZNF707 PCM1 CILP PARG TBL3 ZBTB11 HOXA4 PTPRB OTOP1 PPP1R14A BCAR1 HEATR1 NTN3 RNF141 OR13D1 OR2D2 FDXACB1 TM6SF1 RGP1 TSKS COMMD3 TMC2 USH2A CC2D1B TMC5 PDIA2 TENM3 GSTO1 DYNAP RFX2 RARS1 SCEL S100A13 GHSR HMMR FTMT CBARP EIF4EBP1 EXOC3L4 IGFBPL1 PXDN LILRB1 TAS2R31 NACAD GCNT3 SLC5A8 KIF1C ZNF658 WDFY1 MAP3K15 REV3L RIF1 IRX5 PTPN5 SPDYE5 UGT2A2 TAF1B SPIB SCMH1 USPL1 ZNF572 CPNE7 BRME1 OR6J1 TIMP1 UGT2A1 CHAF1A SEC16A ZNF132 DPYSL3 UBE2J1 PRPF40A ATOSB LRRC14 GNL3 MAGEC1 SOX1 ENO4 UGGT2 MTCL1 NLN MAGEA11 UST HELB SLC9B1 HECW1 FKBP15 ST6GALNAC2 TLN2 COL8A1 TRPV5 MAPK8IP1 AFAP1L2 TSFM IZUMO1 STYX KAT2B HSPH1 ZNF662 YY1 ETS2 CYP26A1 UBXN11 LZTS2 SESTD1 NUP153 SMAD6 CCDC88B SPN HOOK2 DNAH9 IER5 RPTOR CRNN IL5 SMIM18 PERP CLEC4F HLA-DQB1 ZSCAN5C TRAPPC2L KIR3DL1 KRT72 OR2I1 ZKSCAN3 TLE6 KLHDC7B ZFAND3 ACSBG1 SLC39A6 TG GXYLT1 TMED3 BAIAP3 ZC3H12B CEACAM5 GOLGA8H DUSP5 SH3TC1 TENT2 PRICKLE4 PSG8 SKAP2 ZNF493 CEACAM6 SCRN2 OR52D1 KRTAP4-6 DCLK2 ARRDC4 GGT7 PCSK4 TTLL10 CAPN10 STK33 TCERG1 GRAP ECPAS ZNF676 PPM1M TANK ZFP2 PDPR E2F7 CROCC DPAGT1 ACTN1 SPATA31E1 RAB11FIP4 CNPY4 CDK14 OR1K1 TMEM158 PPIAL4A RNPEP ZNF233 RPP21 STIM1 COL15A1 UBQLNL RAET1E EPPK1 ADH6 CADPS2 KLHL21 EIF3B SCLY RRP36 SFN LMTK2 IQUB DNAH12 USP32 STARD7 NLRP5 VCX2 NPAS4 ZNF763 ZYG11A SHISA9 CCDC187 IL27 ABCC5 ARID3C HIP1R OR2T34 ERICH4 MUC5B GIMAP8 MUS81 GPR52 C20orf202 DCAF7 KIAA1143 ZNF133 ACOX3 MPRIP NSUN5 LRCH1 PTGDS HDAC4 TXNDC5 PPP1R7 LUZP4 ABCB1 ABCB5 CLCNKA HNRNPUL2 SMTNL2 CPVL ITSN1 AFAP1 RAB11FIP1 ADGRG4 WDR37 KIR2DL1 TAF7 CEP192 CCDC188 ST7L DEFB129 PRAMEF19 MCCC1 WASHC1 CCDC157 NLRP2 CELSR2 DYNC2H1 SH2B3 LNX2 TRAF5 HIGD2B SUSD2 CD276 IFNA10 TMEM131 SRMS GTF2IRD2 OR14I1 CPQ LCN15 BAHCC1 RIN1 MARCHF8 ARID4B CGN ANKRD31 KIAA0040 OTOL1 HEATR4 TMF1 C2CD2 ZNF592 RWDD2B BTN2A2 CA5B MYBBP1A ZNF614 MYH9 BAIAP2 VWDE SPTBN4 TTI1 NOL8 PCF11 DNTTIP1 OR2A1 SRRT KBTBD13 GOLGA3 PIDD1 KIF20B FRG2B KLRC3 WASHC4 CFAP20DC CHTF18 KCNC2 SUN1 LARS1 PLPP2 OR51M1 SEMA4F CFAP54 AASS ARID3A PLD3 LIFR TRPM5 DEFA4 TMEM94 ODAD3 NT5E MTERF3 PCDHGA7 PRSS3 TTN LAG3 DOCK8 SNTG1 TRIM50 INPP5F AGAP4 HEYL RASA4B TPRX1 GLI2 SOX5 NRDE2 ISOC2 WASL RNF207 PIKFYVE EFCAB8 RPS6KA3 CCDC57 DISP3 SNX18 ADNP2 SYT8 MVP LRG1 SPAG5 HDGFL2 CACNG5 EPHA1 SORCS2 SPRR5 ASPSCR1 FIGNL1 RNF4 FANCD2 CNTNAP3B METTL16 ATP10B PAPSS1 ZNF195 FGD5 ZNF750 TFEB SNX8 PSG4 MLX DNM2 CD80 ADAMTS7 PRAG1 NLRP7 MTCH2 TM7SF2 ERCC6 FERMT1 HDHD2 STK3 TSHZ2 PCDHA9 ROCK2 KCNA5 SSC5D SBNO2 GRB14 SLC4A3 HMCN1 JMJD4 COL22A1 REXO1 DCHS1 GTPBP4 DUXB GPR33 TAS2R46 ANKRD27 TRMT13 MAGI3 CCDC7 SLC38A9 TNFAIP1 CPN2 KCNMB1 NT5M HMCN2 ABHD8 FCRL6 TGFA EDRF1 MCM6 H6PD RFPL2 DDX50 NVL VPREB3 TNFRSF10A EFEMP1 ATG9B OR4A15 ENKUR DEUP1 OBSCN EPB41L3 FAM162A ZNF214 TBC1D8 SLC6A18 RPRD2 UNC79 PICALM TULP4 LANCL2 SPATA31H1 CALML5 RP1L1 PKP4 ATP11C OR9G1 CALHM1 HIVEP1 CRYBA4 IRF2BPL CPD PPP6R2 SUPT5H ARVCF C6orf15 MSI1 FCGBP NMD3 ZNF100 CORO7 FN3K ZNF735 OR4N2 DNAH7 SLC27A6 CFAP46 ITPR3 LUZP1 ZCCHC2 DNAJC22 SLFN13 RRP9 GPR22 CBX6 NUP205 NLRP11 ZFAT LSG1 EMP2 NFATC4 KCNH4 ANKRD55 FLNC UGT1A7 SNX10 FABP12 FOLR2 LRFN2 SIMC1 NTSR2 ARMCX5 GBP2 VILL PGS1 LAMB1 SASH1 HLA-DQB2 MCM10 SPDEF TSPOAP1 C3orf52 CCDC149 TSSK2 NID2 FOXL1 PCDHB4 GP2 NANP LILRB5 HLA-DRB5 SLC39A2 PRR35 CDC42BPG PRG4 ZNF600 CLPX ANKRD50 PYROXD2 SLC5A9 CCN1 CA6 NKX1-1 ARMH2 ERBB2 CARNMT1 MCUR1 FAM8A1 LRRC47 TAS2R43 PRR12 PAK5 SDR39U1 TRIM17 KIF26B AKT3 DUS2 TACSTD2 KSR2 GUF1 PLEKHN1 FOXD4 KRTAP10-11 YTHDC1 KRTAP10-9 CCDC150 XAF1 DAGLB IL4I1 ULK1 GSTA5 DHRS1 GTF2F1 BOK PCDHB12 ESRRA CTNND2 GRWD1 TPPP2 CCDC117 RFPL4AL1 PI4K2A CEP250 SCYGR5 IK KRTAP6-3 AGBL1 PSG1 C1QBP PRRC2C SUPT3H ADAM2 HAVCR1 VTI1B SPNS2 F2R NUDT7 MINDY4 GSG1 COL6A5 DGCR2 SVEP1 BEAN1 TTC21A ANGPT4 UBR4 LRRC43 IQCN GRIA2 PICK1 MKI67 STAT5A CDC37 HRC STAU2 CYP2W1 LY6G6C KALRN ZDHHC1 FOXB1 IGSF5 RALGAPA2 ADAMTS19 ANKRD7 ZNF717 PPP1R1C TMCO4 CEP170B CTU2 ELMOD2 PNISR ADGRL3 ARHGAP18 THSD7B CDK15 ZNF888 SNTB1 USP31 TRIM26 SPTBN5 ZNF608 TRAPPC12 MYO1A KRTAP10-7 CIP2A ANKRD36 PRAMEF2 SPEN DUOX1 SLC44A1 SMAP1 SLC45A4 GLYATL1 ZBTB42 THAP6 LIMCH1 C5orf15 JAG2 MROH2B LCNL1 ZNF366 DAAM2 ADAM32 CAPSL HIPK4 MT-CO1 LRRC32 KNTC1 WWC3 MRC2 RBBP6 SYNCRIP SPIDR CAPS SLFN11 ZSWIM5 CATSPERB NFASC TRABD2B VPS16 SLC35F1 TMEM269 OR51D1 TAF11L13 SLX9 PSPH WHAMM MYEF2 KLK2 RAB43 LYG2 THSD7A SART1 PROCR GPATCH3 CCDC87 SLC26A9 ANGPTL8 MTCL2 CCL4L2 USP35 POU6F2 ILF3 DCHS2 LIPH E2F4 GLB1L3 MUC17 DMRT2 GRID1 SRC SPATA20 KRTAP10-1 PRAMEF18 RTP4 GGT6 CBLC CIITA WDR97 NOC4L DNASE1L2 APC2 ACSS3 HYI FRYL GLYAT PCDHB7 DTNB TJAP1 E2F8 DDR1 GPR149 LAMC2 CYP4F22 DCLK3 LPAR4 XYLB SELENBP1 PROZ PARVG KRT84 C9orf50 CRYBG3 MRPS9 CDHR2 CIAO3 WDFY4 KEAP1 CEBPZ HLA-A FAT4 TMPRSS5 TRIM51 THAP4 TGM4 ACBD7 NOP2 CNGA4 MRC1 SEMA5A TMEM63C HLA-F RARB TEX15 CCDC178 ZNF780A ADAMTS16 ARFGEF3 SH2B2 TMPRSS7 RTL1 SPDYE4 TPSD1 SRCAP ACACB RABL6 ZMYND19 SSU72L3 GFRAL RBM42 CAPNS2 OR4K1 SORBS1 IP6K3 KRTAP24-1 ABCA13 TNFSF9 MAP3K10 ODAD4 SLC6A12 PRR5 PLEKHB1 FAM193A POU6F1 OR7C2 FLG DISP1 UGT2B7 RXFP3 GSDME APBB2 ELK3 GPR151 TCN1 ZC3HAV1 NRIP2 CUX1 ERBB3 ZNRF4 CELA3A CHADL ASB10 UBE3D R3HDM1 FAM131C ACP7 ZFC3H1 OXGR1 CNTLN RAPGEF4 MCHR2 SIGLEC12 SLC15A5 NMUR1 CBX2 GRIK4 UCN3 QRICH2 CUL9 GUCY2C TRIM58 DCPH1 DNAH17 NSMAF PTGFRN FBRS OBP2A TPH1 E4F1 SLITRK3 GDAP1L1 HACD3 ZNF700 VTN CD2BP2 SPATA31F1 RAB11FIP3 MED16 ACOT12 TUBGCP5 TMEM247 LTA CASP8AP2 ARMH1 CR1 PCDHGB1 TET1 USP17L2 SOX11 IL16 CARD6 MYSM1 CR1L OTOGL FAM47A ASIC3 CNTNAP3 BICRAL ADAMTS1 LILRA6 GSTK1 TRPM2 G3BP1 VMAC SMIM22 KLHL31 IGF1R MUC15 RBMX PLEKHG6 SIRT1 CORO2A PCDHB3 DHRS2 NR3C1 NAV3 SPAG9 TRMT2A MYCBPAP PVR EFHB SACM1L NBPF4 CCDC190 C10orf62 LRP1 PRAMEF20 DDX52 ATP8B3 AMER3 TBC1D12 NCOR2 SALL3 ARHGEF7 RPUSD1 ZNF865 OR4D9 CACNG6 TTC16 RABGGTA ARHGEF11 LRRN2 NAP1L5 SPEGNB PRR20G USP28 OR2T8 SYMPK RRP12 USP17L7 IFNA2 TELO2 MARCOL FBXO9 C19orf25 CALCB DGLUCY MTHFSD BRD2 ADAM29 GNAT3 SUMO4 FCAR EID2 SIRPA TRANK1 TMPRSS4 MUC22 AHCTF1 ZIM2 USP45 OR10G2 PPFIBP1 PCNX1 DNAAF9 SLC47A2 KLF18 FUT7 PSD3 DENND1A IL33R MAP4K5 FIRRM ADAM20 GPRC5C FAP LAMB3 UGT1A4 SMPD4 KCNA10 OR4Q3 GDPD5 ANK2 C3orf80 TKTL2 SLC25A5 ZACN GOLGA6L7 AGAP6 PRMT2IP ALPK2 OMG CPNE8 ABCA8 NUMBL IGSF9B EVC HERC3 C5orf58 KMT2A TMC7 MSH2 GPBAR1 EEA1 DNAJC1 LGALS8 SLC7A5 CAPZA3 SARDH SEC31B JCAD GSE1 TAS1R3 SCUBE2 TSTD2 POTEM SND1 DSC1 HLA-C USP37 TCHH TMEM242 FOXQ1 NUMA1 PNMA2 POP4 ESYT3 OR51A4 APPL2 CSMD2 SLC7A6OS SREBF2 DNAJC25 ROR2 USP10 MAST4 DDIT4L ATP8A2 CROCC2 TSHZ1 OR4C16 TBC1D30 MGAM ATXN2 PTPRK GPR19 STK36 C9orf57 MRPL58 ANKS4B ECT2L KRTAP5-9 TREML2 PPRC1 COMMD7 CLDN23 ARHGEF40 H2BK1 TEDC1 ZNF318 CELSR1 ADCK1 TAF9 COL16A1 SLC7A4 NOTCH2NLR MC3R SPHK2 CD109 NRP1 OR5AK2 PAXIP1 PPP4R1 BUD23 ZFP3 CYP2S1 IFTAP CD86 PABPC3 CFAP45 PRR14L FBXW10B FBXO10 MZF1 BICDL1 SIGLEC10 LRTM3 PLA2G3 ARID1A GBX1 TRIM21 UBN1 TUBA3E FBLN2 LRRC37B ZHX2 ZNF705G THEMIS2 ZNF580 DNAH14 ANAPC5 PTPRT BCL3 JAKMIP3 MUC5AC A3GALT2 SLU7 MYO3B BTN3A2 GCKR CNN2 IL18RAP FNDC1 KLHDC8B SYNPR TM6SF2 TBX18 SIK1 FSTL5 FOXC2 TBP HEATR9 PKHD1L1 CORO2B FHOD1 ENTPD8 PCDHB16 HNRNPA2B1 AKR1B15 KRTAP10-3 PRDM10 KIR2DL3 ZNF574 CYP2D6 OR8S1 PLEKHG7 FBXW5 HELZ2 TAF6 DLG1 ADAMTSL2 TPSAB1 RAPGEF1 RDH8 SELENOO DKKL1 TNN FGGY ZC3H3 ATP6V1F SLC2A5 DMAC2 ZFHX3 TOPAZ1 FAM110A GASK1A RNFT2 NLRP6 LIN37 DUOX2 WNK4 DOCK10 CD58 ZXDB MUC4 CAMSAP1 AFF4 TUBB8B ACSM2B SLC22A14 LYPLAL1 KIZ ZNF773 ZNF18 TCAF2 TMOD4 ETV7 EME1 LMOD1 RASSF4 TPSB2 KDM6B TP53BP1 CPA4 BSN BTNL2 MCF2L PHRF1 ATP4B PRSS16 MMP24OS BTNL8 NLRP4 ABHD12B FOXO3B ZFPL1 GPR141 WDR87 RAPGEF2 ZNF716 KLK3 TNFRSF19 KRTAP12-2 SETD1A PPP4R3B ASTL RIPOR3 GK2 DROSHA SYNJ2 OR5D14 FAM237A TXNDC2 HNRNPA1L3 RAD9A PHLPP1 PWWP3A ASPN CRYBG2 NIPAL1 GOLGA4 LNX1 NDOR1 PLEKHG4B SLC35G4 OR4X1 TBC1D9 GPR142 KAZN CCDC141 PSME4 PIWIL2 SLC45A3 EDC4 PIEZO1 CRACD TKFC ARHGAP31 KCNJ12 IGSF21 TTC27 SRP68 MUC20 CIDEC HECTD1 MUC12 KCNK5 LDHD SLC8B1 HECTD3 TEX54 OR52J3 KRTAP5-5 DNAH11 DZANK1 OR6C70 GRIK1 PLIN4 CRHR2 B3GNT6 NBPF11 BRINP2 ISYNA1 PRSS22 ADM2 POGK HLTF MTNAP1 UAP1L1 URGCP RYR1 SLC25A40 CBFA2T3 COG3 SPTY2D1 OR8G5 IL12RB2 FREM3 ZNF695 OGDHL TNRC18 DMBT1 RNF111 PPP2R3B QPCT TAMM41 PTPN7 KNDC1 OR5M8 ENOSF1 SLC30A10 PLTP TAF9B SH2D4A PEX6 SCAMP5 SIRAL2 PIGS SYNE2 ZFHX4 HPS6 NARS1 RHCG TCF15 SCFD2 SEZ6L2 FMO2 TTC28 ADSS2 SLC24A5 MYG1 LUC7L3 BRDT ENOX1 MUC2 CTBS SLC52A3 AMBN TNXB C1orf174 LIPE OGFR ANKRD36C ZNF891 CPNE5 IGSF11 COG2 SUCNR1 REM2 CFAP251 STON1 HLA-B CYC1 HLA-DRB1 LAIR1 TRIM65 PCDH9 DCP1B SEL1L WDR54 RASGRP3 LSS SCNM1 KMT2B PCNX2 KIAA0319 ADCY2 PRIMPOL FBP1 TBC1D9B AADACL4 KDM4C AMY2A VWA2 LRRCC1 BCAN SLC16A2 ARHGAP33 SH3BGRL SETD1B CDYL2 GIGYF2 TAF12 NLRP1 ZNF761 PCDHB2 PLA2G2D ZNF142 SPPL2B PIWIL4 WDR36 PRTG ROBO1 TEAD2 STMN2 RIN3 MYO9B BRINP1 TRIP12 VARS1 ATP6V1H PCDHGA6 TULP3 C16orf96 PAFAH2 PSG11 SLC2A11 SEC14L3 NOL6 LUC7L ZNF653 AQP12B CES1 LHX8 CST4 TGFBR3 NOB1 GAK FSIP2 ADGRF5 RNGTT DUSP16 TYW1B ATG2A GOLGA6L2 DIPK1B MXRA5 PLD4 MYOM2 MSANTD4 OR51G1 GJA8 TNK2 RB1CC1 OR2A2 SLC12A3 KANK2 NXPE3 SCRIB TRADD KCTD13 SOBP OR2T4 ZNF30 PTPN12 IL32 MMP3 C10orf67 CLDN12 EDEM2 LRRC8C GHDC AHNAK2 TTLL3 CIB4 LRRC18 MTMR3 RPS6KA1 KCNH3 GTF3C1 HNRNPCL1 PPP1R10 PCDH20 SYT9 HEATR5A ATG9A MEGF11 UTP20 CTHRC1 FBLL1 CEP295 SYCE2 SLC2A2 LYG1 SMAD3 ZNF844 GPRIN3 KMT2D PRAM1 SCUBE1 ZNF208 STARD3 PPP2R3C PTPN18 PDZRN3 NOTCH2NLC SPATA31C2 POPDC2 SLX4IP SENP6 ADPRHL1 APOLD1 KRTAP10-10 ZNF267 CYP2A7 CBX4 SIRPB1 CWF19L2 ABI2 HENMT1 GLE1 MEIS1 ZNF474 PABPC1 MAP4 MAP4K1 PARP16 PRKCB ZBTB47 FAM186A VPS53 EXTL1 APOL5 VSIG10L2 RAMACL SRSF12 ZNF347 MAP1A GAGE10 OR5P2 PLXND1 TGOLN2 DCAF4L1 E2F2 NUSAP1 B3GNT9 SPOCD1 CGAS KIF26A ACTR3B TULP2 OR7C1 PSRC1

Column: 423_2024_3488_MOESM2_ESM.xlsx-Supplemental_Table_2-Gene
Genes (1923): HSDL2 POP4 CCDC188 DCP1B SLC6A12 CCDC180 RBM42 ADAMTS7 C8orf34 APOL5 CEP131 ANKRD36B VWDE ELMOD2 TTC28 CLEC4F RPP21 CLDN23 RFPL4AL1 KRTAP10-3 MRC2 DCLK2 STAB1 PNMA2 TLE6 TIMP1 NOL8 SYCP1 RNF4 ETS2 DNAH14 TCERG1 AMY2A ENKUR ZXDB CTBS UBN1 USP32 ZNF700 RGP1 PAXIP1 MYBBP1A UST CA5B KRTAP4-8 KAT2B CFAP46 SNTG1 ATP8A2 SLC2A11 TAF7 OCLN NIPAL1 SPEGNB C4orf54 TOGARAM2 TBL3 CYP2S1 VPS72 LRCH1 RIN1 ASPN MTMR3 CELA3A LIMK1 TENM3 PIK3C2B KCNA5 PLB1 PARVG CADPS2 C1QBP CCDC141 HECTD1 LRRC19 H6PD KMT2B RARS1 TTI1 CORO7 ISOC2 RNFT1 PWWP3A NLRP1 KLHDC8B STAT5A KRT84 CFAP54 CPQ OR2T34 KIF26A REM2 SNX8 CDK14 SCUBE1 TTC21A ZNF318 TAS1R3 GSTA5 RRS1 UVRAG MLX FBL DEUP1 SH3TC1 GATB CDYL2 SPATA31A1 TMED3 ZMYND19 HLA-DPA1 PRG4 USP54 TMEM184B RXFP3 PICALM NBPF11 RAMACL TM6SF2 PRR14L ROCK2 KRTAP10-9 IGSF21 CFAP251 NUDT7 KRT40 CPXM1 TREML2 UBR4 OR9G1 C4orf50 ACOX3 OMG APBB2 OR4Q3 PLAC1 RAPGEF1 WDFY2 SLC45A3 RYR1 YDJC CNN2 PLA2G4E CYP2A7 USP10 DDX52 SARDH TGFBR3 TMC8 TBX18 TRPM5 CBX4 SCRN2 MPRIP PCNX3 KSR2 IL27 ITPR3 KLK3 CAPNS2 DISP1 BRDT RNGTT EPPK1 OR1S2 DMBT1 PRAMEF18 TM6SF1 DGCR2 VARS1 TAF12 CFAP74 ERCC6 CNTNAP3 ACSBG1 CCDC190 UBE3C KRTAP5-2 CCDC57 TXNDC2 EXTL1 RBM12B HSPH1 SCLY IK SLC6A17 CNPY1 TSSK2 GPBAR1 CTU2 CYC1 ADSS2 RAET1E DAD1 CHPT1 TMEM252 LDHD TBC1D30 HIP1 UGGT2 USP45 FMNL1 TAB3 AFAP1 PRKCB TAF9B CR1L SF3B2 ZNF30 PDPR KRT37 LAMC2 STK10 TRAPPC12 NUP153 AASS SLC12A4 GK2 TBX4 FCAR RBMXL1 DCHS2 IFNA16 AFF4 DGCR6 ARMH2 C19orf25 PSPH WDFY4 CCN1 ATP8B3 FBRSL1 NECTIN1 SERPINA10 STARD3 GHSR IGFBPL1 ADCK5 SEMA5A KIF16B MUC22 PDZRN3 PNLIPRP3 MAPK8IP1 DUOX1 GAK MOV10L1 WASHC2A RNFT2 SLC22A1 ENTHD1 TPPP2 FBXL13 CSPG4 PPP1R1C ELMO3 SLC35F1 KCNC2 DUS2 MICA HELZ GNAT3 ACACB KLHL26 PRDX5 IRF2BPL ZNF658 KIF20B DOCK2 ATP10A HLA-DQB1 NAA16 KRT18 FBXO9 PRAG1 IGFN1 HNRNPCL1 DYNC2H1 SESN3 CNOT1 MAP4 ZNF865 MTNAP1 OR6C70 AKR1B15 TMEM131 SORBS1 RIN3 ZNF347 PSD3 KCNMB1 DMRT2 SH2D4A ZNF773 TXNDC5 C19orf84 NTN3 CNTLN TTC16 PLEKHG4B FOXB1 CES1 SLC45A4 ZNF142 TELO2 SPOCD1 AGAP6 PPIAL4A MUC6 MAGEB16 NOP2 TSPOAP1 MYSM1 STON1 CRYBG3 CDK15 TEX264 FAM184B HAVCR1 CSPP1 ANKS4B ZNF592 WNK4 NVL MS4A14 VCX2 PROZ C3orf80 SLC38A9 ELAPOR2 SH3BGRL UBQLNL PCDH20 PGRMC1 KIF26B CRYBA4 PLCH2 E2F2 ZCCHC2 AGAP4 STK3 PLEKHG6 FAM237A URGCP MEGF9 AKT3 GSDME GUF1 RABL6 LRRD1 GLYAT CARNMT1 PCDHA9 PTPRB FNDC1 SENP6 IQUB GRIK4 ZBTB42 CNTNAP3B KRTAP24-1 KIR3DL1 SMAP1 TGFA OR4D9 TAS2R10 MYO3B LZTS2 AHCTF1 CSMD2 CYTH3 SBNO2 FLNC ARFGEF3 FCGBP KCNK15 DOCK10 SORCS2 POLR1G LRP10 CROCC2 PRSS3 CA6 GDPD5 ARVCF PTPN18 NBPF4 OR5AK2 TRIM17 MMP25 PLEKHN1 IGF1R MTUS1 LMTK3 MYO1A ANKRD55 CACNA1I MMP24OS PTGFRN KNL1 DAGLB FSIP2 HNRNPA2B1 ECI1 LRRC32 PRR5 ANKRD27 PCDHB12 ZNF705G HS3ST6 ROBO1 PSG8 SOBP SMIM22 C10orf62 SPTBN4 UCN3 SULT1A2 KIR2DL1 SETX ZSWIM2 UBXN11 TCF15 TTC31 KIR2DL3 SETD1B THSD7A HMCN2 SFN IFTAP TRIM58 PIF1 CCDC7 NBPF8 COMMD7 GPRIN3 HEATR5A ZNF367 ZNF214 NLRP2 EVC ARMCX4 PLCB3 RP1L1 TULP4 MUC17 TMC5 TIMM29 ZNF443 HIPK4 TMCO4 CYP4A11 MSH2 QPCT ANGPTL8 NMUR1 C18orf54 YY1 DCAF11 LRTM3 ADH6 TEKTIP1 TFCP2L1 CST4 GPR151 IFNA2 PRAMEF19 ARHGEF2 LNX2 VPS16 PPEF2 CEACAM5 CROCC JMJD4 SPN RRP36 ERICH3 EID2 SLC2A7 GBP4 GLI2 OLFML2A FGGY TPSAB1 C1orf116 FLG ARID3C CPD ESPNL SPAG9 CCDC184 GOLGA6L7 ADPRHL1 EMP2 FARP2 ZNF653 IFNA10 LAMA1 NOTCH4 CELSR2 ZBED3 STK33 PRICKLE4 UBE2J1 PLTP KDELR3 OR51D1 OR4N2 ADM2 SCRN1 TRAF5 SLC35G6 MTCL1 ZHX2 SLC25A5 CDHR2 GNL3 PPP1R7 ZNF804A RFPL1 ZFP2 RNF141 ZNF516 HACD3 CCDC178 PTPRT LILRB1 TMEM181 DHX8 DCPH1 TIGD7 CALCB ARMCX5 DKK1 POTEM SPATA31F1 HEATR4 ZNF195 GP2 SIK1 SUMO4 PLPP2 FOXRED2 NOB1 PEX6 BRICD5 NFATC4 USP17L7 GRK5 PRTG MUC5B POU3F1 KLHL31 KCNH3 H2BC12L LSG1 TTLL10 PSME4 ASPSCR1 PRAMEF10 NT5M KCNK5 GOLGA8H SMAD3 TRANK1 LIPH LYPLAL1 SPHK2 KRTAP10-7 H2BK1 HELB TP53BP1 RGL4 TACSTD2 SLX9 SETD1A ZNF614 SDR39U1 ZYG11A EME1 GTF2B IQGAP1 ZNF599 ZDHHC1 MYO15B ERBB2 ARHGEF40 UQCC6 LRRC14 DNASE1L2 CPA4 TSHZ1 SCUBE2 PIGS PCDHGA12 MAP4K1 UGT2B7 MRC1 UTS2 SPDYE4 CSMD3 MYH9 ADAMTS1 SLC39A6 ZFHX3 STAG3 GFRAL SLC24A5 CAMLG KRTAP10-1 C16orf96 GDAP1L1 NARS1 PLA2G3 CYP2D6 MALRD1 SDK2 CIDEC SPATA7 GPR146 ARHGEF11 TBC1D12 CILP ZNF548 GML OTOP1 ARHGAP31 JAG2 OR7C1 HMCN1 MCCC2 MAP3K15 THAP6 TRADD HDGFL2 HLTF PLEKHB1 CACNA1S DNTTIP1 TAS2R46 MMP3 SEL1L CYP2C19 GSE1 TMPRSS4 LOC400499 POLR1B DUOX2 ZNF735 MYCBPAP ABCA13 DDR1 LILRB5 KRTAP10-10 TNFAIP1 SPAG5 OR8U1 F2R ANK2 DDIT4L IQCN ASAP3 MSANTD4 SGCD FAM131C FPR3 OR10G2 ATOSB SUN1 BEAN1 ANGPT4 ADNP2 PIGZ DUSP16 WASL COL8A1 SMPD4 PPP1R10 CENPV PROCR EVPL GPR33 KIF1C ABHD8 ZNF750 NLRP6 CD80 PGS1 DHRS4 LYG1 SRP68 NDUFA11 KIAA1143 KBTBD13 ATOSA SRRT TNRC18 DROSHA DELE1 STK36 BRINP2 OR6J1 WDR54 PTPN12 ZNF436 SALL3 OR2T33 SAC3D1 TTLL3 TMEM266 MRPS9 PAK5 LRRC37B CTNND2 SVEP1 LRRC47 PRRC2C FDXACB1 SPPL2B DIPK1B ADAM20 CYP4F22 MTERF3 PCDHB16 ALPK2 CPNE7 RASGRP3 SLC7A5 LILRA6 ZBTB22 ZC3H12B ZNF792 SIRT1 LCNL1 ODAD4 PCDH17 AMER3 CPNE5 MUC12 SCEL NUP205 GASK1A HLA-DQA1 NSUN5 TNFSF9 TEAD2 ANKRD36C ZFPL1 TMEM14C FBLL1 ZNF761 APOBEC3H IL12RB2 KIAA0319 GOLGA4 TCFL5 RBBP6 RNF212 ZNF575 IRX1 E2F8 ACP7 AQP12B CAMSAP1 CRHR2 COL6A5 RDH8 JHY ZNF572 MUS81 GSTO1 A3GALT2 OGDHL DRC11 ABCB5 KRTAP4-4 AADACL4 KLRC3 SIMC1 ZNF716 AFAP1L2 ENTR1 TBXA2R PHF14 PNISR GBX1 MSI1 SPDYE5 PCNX4 NFASC OR10G4 MSMB TRAPPC8 TEX44 PPP6R2 NLRP11 TBC1D32 AQP6 MUC4 TAS2R31 ARHGAP18 USPL1 KEAP1 TUBB8B HOXA11 PSG11 FOXL1 YTHDC1 ACSM2B CTHRC1 DLG2 HNRNPUL2 NT5E SPRR5 TAS2R43 CUL9 ELK3 MTCL2 LRP1 WASHC4 INTS6L OR7C2 RASSF4 OR1K1 BAIAP3 ZIM2 MED16 OR2A2 ANAPC5 ABCC5 GRIK2 ATXN2 BAHCC1 PRRC2B CAPS DLG1 PIEZO1 BUD23 LMTK2 CLDN12 CBFA2T3 CBLC PPM1D TGM4 ENOSF1 ATP10B OR5M8 FOXD3 LSS PTPRK CD52 GRB14 ABTB1 GPRIN2 ZKSCAN3 BRINP1 RIF1 TRPV5 CWF19L2 NDOR1 SLC26A9 ADGRG4 SNTB1 PSG4 GPN2 SELENBP1 TBC1D9B FRYL AUP1 ERVFRD-1 CC2D1B IGSF5 TNXB ZNF18 PCDHB4 INPP5F CDAN1 ZNF676 GRID1 OR2T4 TLN2 CALHM1 FHOD1 MVP IRX5 TSKS SUPT16H SPTY2D1 SMTNL2 ZNF208 TMEM63C TMF1 KRTAP4-6 PCDHB7 DSC1 NIPA2 COL5A3 ZSWIM5 PPP4R1 KRTAP12-2 FAAP100 SASH1 SUSD2 TMEM158 APOLD1 FABP12 PRAM1 MYO9B SIRPB1 PSG1 PLIN4 ATP4B NYAP2 ADCY2 CELSR1 SLF2 FOXO3B NRIP2 GTF2F1 ADCK1 CD109 MUC2 FN3K KALRN POU6F2 GTF2IRD2 SELP ADAMTS19 MAP1A OGFOD1 RABGGTA ABHD12B HEATR9 ZNF280A OR8G5 FANCL HDAC4 SPATA31E1 PCF11 RTL1 SOX5 FAT4 G3BP1 KIR2DL4 NLRP7 BTN2A1 SIX4 LAMB3 ZNF366 MED12L COG3 HECTD3 XTBD1 DEFA4 TMEM273 PIKFYVE IZUMO1 OR2T3 CRYBG1 CR1 ATP11C CCL4L2 MCM6 PPP4R3B RAB11FIP1 LRRN2 LARS1 OPN4 SESTD1 HYI SLC4A3 PRSS22 GPR156 MAML3 ISYNA1 TGOLN2 SPIB WDR87 CYB5D2 TRABD2B SLC22A14 STYX ZDHHC2 HLA-C VTI1B LRRC8C DNAH17 OR4A15 LRG1 SCRIB NRP1 STX10 IRF7 CAPZA3 MZF1 EFCAB5 WDFY1 LYG2 GGT6 EVX1 ZNF493 DEF8 SLFN11 ZFP3 GOLGA3 PIH1D1 ZNRF4 AHNAK2 FAM47A AKAP11 LIMCH1 ABI2 MCF2L TULP3 OGFR PHLPP1 LDLR SNX10 OR2T8 CHRNA9 DNAJC1 ASTL GID4 SEMG2 SAMD15 THSD7B SLC5A8 POU6F1 TPRX1 BRWD1 GLB1L3 HLA-DQA2 OR2T35 PCDHB3 ARHGAP33 DMAC2 TNFRSF19 CATSPERB GJA8 SLC6A18 HHATL CEACAM6 MRPL58 SLFN13 C1orf174 PYHIN1 MGAM FCRL6 CMYA5 TTLL4 FIRRM PCNX2 OR52D1 TRAPPC2L GRIK1 CARD6 PKP4 WWC3 C5orf58 RPS6KA1 XAF1 CFAP20DC GTPBP4 STMN2 LUC7L3 SLC44A1 TSHZ2 CORO2B HLA-F SCAMP5 MEIS1 EXOSC4 TRMT2A GUCY2C CHAF1A ADAM2 TMC2 KMT2A NBPF14 HEYL KDM6B JCAD ATP6V0E1 JAKMIP3 CD300LF SYCE2 ACSS3 CD86 MSRB1 GPR149 SORL1 DNAJC25 RAB11FIP3 MUC15 CALML5 ARHGEF26 PLD3 IL33R ZNF492 C2CD2 SIGLEC12 DSPP DGLUCY BLTP2 SYMPK SLX4IP KRT72 FMO2 CEP250 MYO5A UGT1A7 NMD3 SPIDR MAGI2 FOXC2 PRUNE2 GPR22 SCNN1D NUBP1 R3HDM1 OR51G1 CPN2 ZNF662 CCDC149 TBC1D8 PPP2R3C PDIA2 ZAN CHTF18 COL16A1 MAP4K5 IL32 UGT2B4 HELZ2 ECT2L NTSR2 ZNF598 ACTR3B LIN37 ZBTB11 EPHA1 B3GNT9 ADAM11 PI4K2A CRNN GPR19 PLXND1 HENMT1 BCAN YTHDC2 CCDC117 MEGF11 ATG2A UBE3D MT4 NACAD TMEM131L IP6K3 HLA-B ADAM29 RMDN2 CNKSR3 FAT3 MYCL SNX18 SLC22A31 NKX1-1 FAM8A1 USP35 BSPH1 SPATA31F3 HOXA9 ADAMTS16 SIRPA LAMB1 OR8S1 E2F4 SLC8B1 PPM1F EDRF1 GXYLT1 TTC27 CUX1 EIF4EBP1 SEC31B TTC6 BTN3A2 PLEKHH1 WDR89 NLRP5 TNFRSF10A VGLL3 ARHGAP45 SLC35G4 SLC39A2 POLK AGBL1 DKKL1 STIM1 PKHD1L1 ABCB1 ASIC4 SRC SYNE2 SPNS2 ZDHHC19 OBSCN C1orf202 RFX2 CCDC88B MROH6 TNK2 ILF3 CNOT12 GSG1 PRDM1 UNC79 HMMR ZNF780A EPB41L3 USP17L2 BCL3 ACOT12 SREBF2 MKI67 FSTL5 KIF4B GOLGA6L6 CDC37 RFPL2 OR10H5 ZNF100 OTOGL SUPT5H TRIM51 MAPK15 CHADL NAA35 TMEM247 PLEKHM1 ZNF729 ARRDC4 PTPN7 GRAP AMBN TAF11L13 CDC42BPG CBX6 NRDE2 ARID1A RB1CC1 KRTAP5-9 CCDC136 CGAS EFHB TINAGL1 PTGDS MUC5AC DOCK8 ADAMTSL2 ST7L WDR36 RPUSD1 CIAO3 GIGYF2 CCDC150 DEFB129 USP31 C6orf15 TUBGCP5 GPR142 ZNF574 KLHL38 PXDN HPS6 SEC16A ATN1 PDE1C ITSN1 KLHL21 PIDD1 CORO2A PCM1 KCNJ12 ACTN1 PLEKHG4 TPSD1 TTN MC3R HLA-DRB1 BSN PRPF40A RPTOR OR2D2 RHCG GIMAP8 DCHS1 MYO10 LNX1 DBN1 THEMIS2 ZFHX4 FCRLB ESYT3 PARP16 EDC4 FKBP15 PRMT2IP OR2L8 DTNB OR51M1 LRRC18 ZNF608 DNAJC22 ANKRD36 C9orf50 PRSS16 E4F1 ZC3H3 HSPG2 RRP12 LRFN2 EFEMP1 TMEM269 KCNA10 C10orf71 CIP2A C20orf202 EXOC3L4 VWA2 ATP6V1H OBP2A OCSTAMP ZNF695 IL5 DDX51 PARP14 MCCC1 KRTAP5-5 MUC3A ASB10 FGD5 CD200R1 FAM186A NUMBL SEZ6L2 KIAA0232 DDX55 WHAMM SKAP2 SYT9 PPRC1 ERBB3 TFEB TG KIAA0040 RWDD2B ZNF133 FRG2B SELENOO LGALS8 B3GNT6 BTNL2 PRIMPOL DCAF7 VPS53 ZNF474 ZNF17 GGT7 OTOL1 POGK GOLGA6L2 BICRAL ZNF580 SCFD2 BRD2 CIB4 TSPYL4 TBP TUBA3E TULP2 ATG9B REXO1 TRIM32 WNT4 USH2A PRSS41 HLA-DQB2 PCDHGB1 FANCD2 KLK2 SIGLEC10 SCMH1 KDM4C NSMAF PCSK4 FBXW5 SOX1 PALD1 PYROXD2 SACM1L LHX8 KCNH4 CNGA4 TRIM65 ATP6V1F AMPD2 TRIP12 FOLR2 SLITRK3 OXGR1 C5orf15 PON1 IL4I1 FRMPD1 GRWD1 ULK4 DPAGT1 SRMS INTS1 ZNF267 MUC20 SRSF12 ABCA8 RAB43 CYP2W1 FRG2C ASIC3 LMOD1 MARCOL CD2BP2 NOXA1 KCTD13 PEG3 USP28 SEMA4F CHID1 DENND1A OR51A4 MXD4 SRRM3 OR14I1 PRR35 UGT1A4 TMEM242 UGT2A2 SLC2A2 SLC12A3 ZFAT TSSK4 ULK1 GPR52 PHRF1 BAIAP2 ACP2 DCLK3 ODAD3 OR1J4 ANKRD30A ASCL2 ADGRF5 OR5D14 PERP NANP FREM3 SYNPO TPSB2 VSIG10L2 CFAP45 KRT32 TCHH MTCH2 RNF207 SLC7A6OS ISG20L2 GLE1 TRIM66 LIPE HERC3 VMAC ZFC3H1 NCOR2 STARD7 KCP MAST4 UGT2B28 SDR42E1 SLC30A10 ZSCAN5C DUSP5 SPATA20 IL16 VTN EXD3 EIF3B ENOX1 ZNF626 ENO4 SPATA4 CCDC187 RTP4 DNM2 NOX4 IGSF9B LUC7L PCARE AOC1 CCDC157 LAMA2 UTP20 FOXD4 HIP1R SYNCRIP ZNF479 CASP8AP2 ACSF3 TRPM4 NOL6 OR2I1 LCOR ZFYVE19 PCDH9 GAPVD1 DNAH12 SPANXC ST6GALNAC2 EP400 C3orf52 RRP9 GPRC5C FAM162A VWA5B1 LRRC43 LRRCC1 PPP2R3B PICK1 VPREB3 ARID4B ZNF888 HLA-DRB5 BOK GLYATL1 STAU2 BRME1 SH2B3 CD58 GAGE10 USP37 CPVL NLN ENDOV DAAM1 CACTIN TNN PRB4 KNDC1 AMMECR1L LUZP4 PRDM10 CCDC66 FERMT1 CTSA FBXO10 POPDC2 TMDD1 CCDC82 CACNG5 BCAR1 DUXB DHRS1 RPS6KA3 BTNL8 ZIK1 RALGAPA2 MARCHF8 NOTCH2NLC TRIM50 LCN15 GRIPAP1 CEP295 ZNF763 RPRD2 GHITM ZNF717 OR13D1 PLEKHG7 MUC16 SPATA31H1 C19orf47 HDHD2 SLC16A2 PSMF1 CPAMD8 SART1 PIWIL4 SPEN ZNF891 CACNG6 PAFAH2 MAP3K10 ZNF600 TAF9 CPNE8 CEP170B EFCAB8 ZC3H7B TSFM KMT2D SPDEF LY6G6C LTA TCAF2 RNPEP IGSF11 TRIP10 LAIR1 PRAMEF2 PCNX1 KRTAP6-3 DNAH11 TENT2 CBARP APC2 PIWIL2 ERICH4 SND1 DPYSL3 NAP1L5 FTMT OR5P2 GRSF1 IER5 METTL16 MINDY2 DHRS2 SSC5D DCAF4L2 SYNPR MAGI3 TET2 TYW1B FBRS PLD4 SLC5A9 FIGNL1 GTF3C1 APPL2 MCHR2 FBP1 GABPB2 VILL KCNJ18 IL18RAP PABPC1L DISP3 TNPO1 WDR97 BEST3 PABPC3 KLF18 TENM2 CRYBG2 HLA-DOB SLC47A2 CEBPZ GPR141 MTHFSD SYT8 SMIM18 KRT5 QRICH2 LIFR RAPGEF4 BICDL1 RASA4B CNTRL PPFIBP1 NDUFC2 PRAMEF15 NXF3 ACBD7 ADGRL3 CAPN10 ESRRA ZNF233 UGT2A1 GHDC NOC4L ABCC11 CD276 DAAM2 TMOD4 TMPRSS7 GCA PCDHB2 CRACD PPFIA4 BTN2A2 CIITA CGN NID2 WASHC1 E2F7 SLC25A40 SLC15A5 FOXQ1 METTL23 HRC ZFAND3 THAP4 PABPC1 C10orf67 ADAM32 MROH2B DNAH9 ATG9A XYLB HECW1 SOHLH1 REV3L PDHX PRB3 TSTD2 NRIP3 RARB TMEM94 CD6 CNR2 CNPY4 ECPAS MAP3K19 TBC1D9 TET1 POLR2E TAF1B RAPGEF2 DNAH7 SCART1 SLC2A5 SUPT3H HIVEP1 TBATA COL22A1 CAPSL HOOK2 OR2A1 IFI27 ARHGEF7 TAMM41 DYTN TMPRSS5 TANK COG2 DZANK1 GRIA2 CLEC16A CCDC186 SOX11 DCAF4L1 KNTC1 FAP OR4C16 PDE4DIP DNAAF9 SRCAP TRIM26 MOXD1 NT5C1B ZNF844 MCTP1 NUSAP1 RAD9A SLC9B1 GSTK1 GCKR MEGF6 PRAMEF20 ZNF132 GBP2 ANKRD7 NPAS4 FAM110A TPH1 DYNAP MYO5B MYG1 ANKRD31 TRMT13 SH2B2 FBLN2 HEATR1 MCM10 TRPM2 OR4K1 MAGEA11 WDR37 PAPSS1 ZACN PRR12 LHCGR ZC3HAV1 SPATA31C2 KIZ RNF111 FAM13A TOPAZ1 PLA2G2D NR3C1 SIRAL2 KANK2 HOXA4 MYOM2 UAP1L1 SLU7 ZNF607 FBXW10B GOLGA8K CCDC87 SSU72L3 HNRNPA1L3 FAM193A LPAR4 COMMD3 ROR2 CDH5 GPATCH3 GCNT3 SLC2A4RG CLPX LOC102723971 NIN EEA1 MXRA5 LANCL2 PCDHGA6 PVR NOTCH2NLR OR10AD1 TEX15 KLHDC7B NAV3 TMC7 ADAMTS5 PCDHGA7 KAZN SLC27A6 OR52J3 MCUR1 TRIM41 ANKRD50 FUT7 RBMX SLC7A4 ARMH1 LILRB3 PPP1R14A MAGEC1 SPTBN5 INTU DDX50 CYP26A1 TEDC1 SLC52A3 NPY1R ETV5 PARG HIGD2B ENTPD8 NUMA1 EDEM2 SYNJ2 TKFC ZNF707 CBLN3 MYEF2 FGD2 RAB11FIP4 LUZP1 DNHD1 ETV7 PTPN5 CYP4F11 TNRC6B ASMTL TAF6 SCYGR5 NLRP4 KRTAP10-11 PSRC1 OR4X1 OR7E24 TCN1 CYP39A1 COL15A1 CEP192 CLCNKA TJAP1 ARID3A TKTL2 PCLO PSG3 HPS1 ABCA6 SEC14L3 PPM1M S100A13 NXPE3 SHISA9 SMAD6 LAG3 TRIM21 C9orf57 ZBTB47 MINDY4 ABCA9 RIPOR3 TM7SF2 SUCNR1 HLA-A PRR20G ZNF343 TEX54 CBX2
